Paper: PMC4211693
Source: Rummagene, which extracts columns of genes from supplementary tables. Genes are given as human symbols even where the study used another organism, and not in the table's order.

Column: pone.0110885.s006.xls-M5-Genes
Caption: of members varying in the range 2 to 91 (Figure 5B, Table S2 and **Table S3**)  Details of the modules. Protein id, GO annotations, annotation details and component genes for each module per sheet. GO annotations highlighted in green are statistically significant (Hyp*<0.001) and those highlighted in yellow are not statistically significant but included for their significant biological roles in the current perspective.(XLS)  Click here for additional data file
Genes (6): CACYBP, VPS37B, METTL1, XPO1, PHB1, TBL1X

Column: pone.0110885.s006.xls-M7-Genes
Genes (13): LAMC3, PCBD1, TIMELESS, IGFBP3, CFB, IGF2, TYRP1, RAB5A, TF, KLF13, IGF1, PAH, CYP2E1

Column: pone.0110885.s006.xls-M17-Genes; pone.0110885.s005.xls-Sheet1-GROUP_17_9
Genes (9): BCAT2, CAPN1, HSPG2, ACTC1, KATNB1, GABARAP, PTGDS, CACNA1A, MLH1

Column: pone.0110885.s006.xls-M21-Genes
Genes (12): URM1, UBA3, TRIM21, TNIK, GJA1, NLGN3, SOD1, PRDX5, TIPRL, UBE2H, PRDX2, SEC23IP

Column: pone.0110885.s006.xls-M23-Genes
Genes (12): ECSIT, PSEN1, ACTN1, CDH1, PDCD4, LONP1, PSEN2, CYP2C8, IFIT3, EXOC6, GCDH, ACTN4

Column: pone.0110885.s006.xls-M29-Genes
Genes (8): TRAF2, ATXN1, RBBP6, TRADD, PDLIM7, BIRC2, SPP1, RBP4

Column: pone.0110885.s005.xls-Sheet1-GROUP_1_91
Caption: SCI-PPIN with number of members varying in the range 2 to 91 (Figure 5B, **Table S2**)  Composition of the modules. Each module is mentioned per column followed by the number of members in that module. The member proteins are listed in each column. Proteins identified in this study have been highlighted in grey and red. Among these, proteins that show differential abundance in DIGE have been highlighted in red. Note that “module” has been referred to as “group”.(XLS)  Click here for additional data file
Genes (88): APEH, DNM1L, SEPTIN10, ATP6V1C1, RBMS1, LUC7L2, MIDEAS, STX7, STAT1, NUBP2, WDR37, CEP76, HSD17B4, SNX2, MARK3, GDAP1, SEPTIN11, RAPH1, SEPTIN7, ELAVL1, RAB8A, RAP2A, RYR2, CANX, GPC1, KIAA0408, ECI2, ARFIP1, SHMT2, MRPS28, RRBP1, RANBP3, HSPA4L, MAP7D1, UBL4A, MRRF, PSMG3, SERPINH1, MAP3K20, OBSL1, PUS7, KLF11, IDH3G, TERF2, RRP1B, SDC2, SLIT2, UBD, SCP2, ASTN1, AGPS, METTL21A, TUBGCP3, PFDN5, MPLKIP, AP1M1, VEGFA, RAB5B, ETF1, PEX5, SEPTIN9, IDE, DIAPH1, VDAC2, UBC, NDUFA7, SCO2, SEPTIN6, RAB31, DICER1, QTRT2, TBC1D15, SEC23A, USF2, IPO7, STAT3, TMEM9, MTMR6, CD320, VPS26A, PITPNA, TBL2, SUGP1, TIMM44, SELENOT, VDAC3, ACAA1, FIS1

Column: pone.0110885.s005.xls-Sheet1-GROUP_2_65
Genes (65): KRT14, EIF4A3, SRSF7, FBXO6, SSR1, EEF1A1, ILF3, QDPR, HBA2, YWHAZ, KCTD10, KRT6B, SGSH, CUL2, INPPL1, SCARB1, KATNA1, MEPCE, KRT9, KRT13, PABPC4, SRRM2, TFRC, TTN, ECT2, KRT8, DDX17, VCAM1, PCMT1, CDC45, HIP1R, MCM5, KRT6A, DNTT, NEDD8, MYL4, SRRM1, FARSA, SDHB, MRPL12, DDB1, PAN2, NUP188, KRT1, PDZK1, ITGA4, CAND1, SLC1A5, CUL3, HNRNPC, KRT10, XRCC6, COPS5, KRT16, VHL, PDCD6, SHKBP1, KCTD3, EIF3I, PABPC1, PPM1B, CUL1, CKAP4, KRT5, IQCB1

Column: pone.0110885.s005.xls-Sheet1-GROUP_3_11
Genes (11): SMG7, HDAC8, HBB, UPF3B, SERPINC1, UPF2, UPF3A, KHDRBS2, RBM8A, UPF1, SMG6

Column: pone.0110885.s005.xls-Sheet1-GROUP_4_68
Genes (68): ATAD3A, ILK, EWSR1, ARRB2, MYO15B, CSNK1A1, GLUD1, STK4, PHKG2, DCD, HSPA1L, CSNK2B, CDC37, POLR1C, PRKAA1, CSNK2A1, STK24, PPP2R1B, PRSS3, RPS24, GFAP, GRK2, CAMK1, EIF2AK2, HSPD1, PBK, HBA1, MAPK14, HNRNPK, CDK9, CSNK1E, CSNK2A2, RPL4, RPL23, RPS6KA1, TUBB6, PRKACB, CSK, EEF2K, OXSR1, RPL11, TUFM, PRSS1, TP53RK, RIBC2, SLC25A13, STK3, VIM, GCN1, PRDX1, STK26, RIOK2, HP, PPP2R2A, CNOT1, VRK1, STK25, RAB5C, CDK2, PPP2R1A, HNRNPH3, ATP5F1C, FN1, CDK4, LYZ, TUBGCP4, TCEAL1, ATP5F1A

Column: pone.0110885.s005.xls-Sheet1-GROUP_5_9
Genes (9): TBL1X, PHB1, VPS37B, IPO11, METTL1, CACYBP, FBXO25, XPO1, NUCB2

Column: pone.0110885.s005.xls-Sheet1-GROUP_7_14
Genes (14): KLF13, RAB5A, IGF2, PCBD1, TYRP1, IGF1, LAMC3, CFB, CYP2E1, TIMELESS, PAH, TF, TFR2, IGFBP3

Column: pone.0110885.s005.xls-Sheet1-GROUP_11_45
Genes (45): ITSN1, PALMD, PKP3, SYNJ1, LEMD2, WIPF2, FAP, SRGAP1, CYGB, CARMIL1, PDCD6IP, MVB12A, CIZ1, NPHS2, SH3GLB2, CD2, CASKIN2, FNBP1, SH3KBP1, SLAIN2, WIPF1, WASL, SH3PXD2B, NPHS1, ARHGAP27, GAS2L1, DDX28, ATXN2, SYNJ2, ERC1, SAMD1, SYDE1, ITSN2, CD2AP, SH3GL3, SEPTIN8, ZNF219, PHLDB1, ARHGAP17, DNM1, SPRY2, SH3GL2, SH3GLB1, DNM2, NHSL3

Column: pone.0110885.s005.xls-Sheet1-GROUP_12_13
Genes (13): ASAP1, HCK, PTK2B, FYN, TNS3, PTPN12, DCC, ARAP3, BCAR1, PTK2, DAG1, PXN, PTPN5

Column: pone.0110885.s005.xls-Sheet1-GROUP_13_44
Genes (44): PLCG1, PIK3R3, SH3YL1, PIK3CA, CRK, LAT, ABL1, CLYBL, SORBS3, SH3BP2, SH3D19, SOS1, HAAO, KIT, DAAM1, KHDRBS1, MAP7, INPP5D, EGFR, ABI2, CBLB, GRB2, CD79A, MVP, SPRY1, SLA2, MET, BAG3, GAD1, LCK, PDGFRB, LYN, BLNK, GRAP2, AMBP, CBLC, COX8A, SHC1, DOK2, MIA2, ARAP1, POT1, CBL, ITIH1

Column: pone.0110885.s005.xls-Sheet1-GROUP_15_11
Genes (11): GC, VLDLR, LPA, DAB2, SERF2, DAB1, LRP2, CUBN, FGR, LRP1, CCND3

Column: pone.0110885.s005.xls-Sheet1-GROUP_16_45
Genes (45): ANXA2, CEP44, GSN, EPN2, ECHS1, KIF23, CDK16, RACGAP1, ZFP36, PDE1A, TOM1L1, SACK1G, SYNPO, ACTA1, HGS, RNF34, GSDMB, APP, PSRC1, WTAP, LSR, DGKG, SH3BP5, ARRB1, TGM2, STK39, PAK1, YWHAG, CLTC, LIMCH1, PHACTR4, RASAL2, DMD, CASP4, VCL, MAPK9, PHLDB2, DISC1, TJP2, MICALL1, PPFIBP1, SHCBP1, YWHAQ, PAK2, PRC1

Column: pone.0110885.s005.xls-Sheet1-GROUP_18_15
Genes (14): DERL1, OS9, SYVN1, VCP, MAP7D3, ERLEC1, SPAST, MAPT, TRA, CDK2AP1, DERL2, SGK1, TUBGCP2, SEL1L

Column: pone.0110885.s005.xls-Sheet1-GROUP_19_20
Genes (20): KNSTRN, PON1, C9, ZWINT, CA4, ATP7A, COMMD1, CLU, IL24, MMP25, C7, C8B, LEP, NUF2, IFT38, SLC4A1, ATP7B, CD209, LIG4, CBY1

Column: pone.0110885.s005.xls-Sheet1-GROUP_20_11
Genes (11): CYCS, CD40LG, VDAC1, BBC3, CRYAB, PARK7, BAX, KEAP1, BAD, SNCA, BCL2L1

Column: pone.0110885.s005.xls-Sheet1-GROUP_21_18
Genes (16): GJA1, TNIK, URM1, SOD1, PRDX5, PPP2R5D, NEFM, TRIM21, SEC23IP, TIPRL, NLGN3, UBE2H, UTY, FCGR3B, PRDX2, UBA3

Column: pone.0110885.s005.xls-Sheet1-GROUP_22_41
Genes (41): DDR1, ZBED1, RLF, LMNA, CALR, PPBP, UBE2Q2, TRIM63, TERF2IP, AMPD3, IRF2BP2, PRDX6, IRF2BP1, MYC, PSMD4, HSD17B7, APOB, SUMO2, MAPK6, SUMO4, PSIP1, RPS6KA4, CKM, ARHGDIA, PRDX4, ITGB5, ACTG1, UCHL5, CNMD, GTSE1, CA1, ITGA2, BRD4, RAD21, MT3, MYLK3, RIF1, PDIA3, PHC3, THRAP3, FAM169A

Column: pone.0110885.s005.xls-Sheet1-GROUP_23_20
Genes (20): ECSIT, MAST1, DDN, CDH1, FBXL12, LOXL4, PSEN2, IFIT5, ACTN1, CYP2C8, PDLIM1, CYP2C18, PDCD4, PSEN1, GCDH, EXOC6, RNF32, ACTN4, LONP1, IFIT3

Column: pone.0110885.s005.xls-Sheet1-GROUP_24_9
Genes (9): ANAPC4, USP37, CDC23, ANAPC7, CDC16, AURKB, ANAPC5, CDC27, PAXIP1

Column: pone.0110885.s005.xls-Sheet1-GROUP_25_11
Genes (11): BRF1, GTF3C3, GTF3C1, POLR3C, GTF3C4, GTF3C5, GTF3C6, GTF3C2, TCF21, PBRM1, SMARCAD1

Column: pone.0110885.s005.xls-Sheet1-GROUP_26_71
Genes (68): ADRA1B, TBP, H2AX, OR8D2, ZNF292, IGDCC4, DMWD, TP53, KCNMA1, SLC9A8, MDM2, CLCA2, MDC1, TP63, OR2T6, CAMTA1, CDCP1, CFD, MAP9, FCGRT, RCHY1, AGA, PDZRN4, CTSB, UFD1, TRAPPC11, C4A, CACNA1I, PF4V1, CABLES1, CROT, LDB3, CDK5RAP3, TTPAL, ATM, RBBP8, PALB2, SPATA31A7, ALB, UIMC1, DNMT1, PRB3, TAF1C, GARIN5B, NR0B2, TAF5L, CST3, ZNF232, PLA2G4F, APOC2, GABBR1, AR, SETD7, CHKB, HPX, SCN5A, TLN2, IGL, OR3A2, SMARCD1, GJC2, RPA1, KIAA0232, CRB1, AP4E1, TAF10, F7, TAF6

Column: pone.0110885.s005.xls-Sheet1-GROUP_27_58
Genes (56): TSC22D4, APOL1, MACF1, TXNDC2, APOC3, MPG, PDE4B, SMPDL3A, VKORC1, FGA, SACS, C1QA, DGAT1, MIS12, F2, NID1, ABCA6, SERPING1, ELANE, PLTP, FGG, SERTAD3, APOA4, SERPINA1, ABCA1, F13B, ROBO3, SAA2, PCDH1, LBP, TNFRSF10C, PRTN3, APOD, NAXE, APOA2, MOCOS, JAK3, GPLD1, SPEF2, SETX, ABCA13, KLK13, APOA1, KLK3, ELN, CTSL, NLRC4, APOC1, SACK1C, C1QC, APOF, PRNP, POLR1H, NLRP1, CP, FBLN1

Column: pone.0110885.s005.xls-Sheet1-GROUP_28_74
Genes (72): GADD45A, GET4, CEP126, ST13, SAT1, RHEB, SUMO3, ZNF558, ABCC6, MAPKAPK3, LRP8, BAG6, PRAM1, TK1, PSMA3, RAI1, PRRC2A, ACTB, PFDN1, FEZ1, CLEC4G, ARFGAP1, SMN1, HTRA1, SDF4, GRB7, CDKN1A, NGFR, SETDB1, FGB, CPNE6, APOH, GEM, FXYD7, SUZ12, TUBB3, INPP5K, OTUB1, PHYHIP, LRIF1, TUBA1A, TTR, ANKH, IMMT, PKM, ERG28, JARID2, FOXG1, NOS3, CHD3, A1BG, AHSG, TOMM20, SP110, RAD52, CRISP3, ELP1, AIMP2, ATP6V1A, CTNND2, TSC22D1, LCAT, GET3, CDC42, SHBG, APOE, A2M, IQSEC1, CAV1, MYOC, TIMM29, ANXA7

Column: pone.0110885.s005.xls-Sheet1-GROUP_29_12
Genes (12): PEG3, SPP1, UBQLN4, TRAF1, TRADD, ATXN1, TRAF2, BIRC2, RBBP6, SCAF1, PDLIM7, RBP4

Column: pone.0110885.s005.xls-Sheet1-GROUP_30_65
Genes (65): ZNF576, CHUK, ESR1, TCF4, ACY3, GADD45G, PNRC1, NCOA3, AJUBA, TYRO3, CDC73, RARG, SRC, PNRC2, APC, PLAG1, FOS, CFH, ENO1, MID1IP1, MAP3K4, ATF4, MEN1, SRF, IKBKG, RANBP2, OIP5, NKX3-1, PPARG, NR5A2, BTRC, NCOR2, TNIP1, RXRB, HACE1, SUMO1, CEBPA, NCOR1, SPHK1, PIK3R1, NFKBIA, POM121, TGFBR1, RXRG, MAP6, RHPN2, AKT1, PRKCI, ANLN, SMAD3, FHL2, ITGB1BP2, NFKB1, SAFB2, NCOA1, NR2F6, EP300, AKT2, TNFRSF1A, MAP4, RXRA, SRA1, SMAD4, GSK3B, H2AZ1
